Source: Rummagene, which extracts columns of genes from supplementary tables. Genes are given as human symbols even where the study used another organism, and not in the table's order.

Genes (11): ADAR BRD4 CDH1 CDKN2A EIF4G1 GATA6 PARP1 PDCD4 PRKCD RBM15 SMAD4
Column: 41598_2018_Article_27438.nxml--Potential_target
Caption: on mRNA see Table 1; correlation based on protein level is given in Table **2**  miRNA correlation to potential targets on protein level of the TCGA ovarian serous cystadenocarcinoma datasetBRD4BAP1C4RBM15PARP1CDH1P16INK4APRKCDPDCD4EIF4GGATA6SMAD4ADAR1ZIP

Paper: PMC5998049
